Paper: PMC10813574
Source: Rummagene, which extracts columns of genes from supplementary tables. Genes are given as human symbols even where the study used another organism, and not in the table's order.

Column: KAUP_A_2259216_SM9898.xlsx-Upregulated-Table_S1_Lists_of_significantly_changed_genes_in_crizotinib-treated_cardiomyocytes; KAUP_A_2259216_SM9898.xlsx-Upregulated-Unnamed_1
Genes (216): MXD4, GMFG, TMT1A, CCDC152, TTR, PKHD1, CPLANE2, SULT1C4, SESN3, CDKN1C, DACT1, ITGA10, HDAC5, CRISPLD2, KRABD2, ARMC12, PHF7, TLCD2, HMGCS1, FBXO43, PNRC1, ZNF836, UBALD2, ATOSA, APOA1, PPL, AHSG, YPEL3, FMC1-LUC7L2, PDCD4, SCHIP1, C1QTNF6, CAPS2, PPM1H, ARFGEF3, FBXL20, FNDC4, CALCOCO1, HLA-DMA, CFAP70, CREB3L4, ADORA2A, DENND3, LEMD1, YPEL2, CMYA5, NBR1, ADAMTS13, CARF, SORBS1, HLA-DMB, DTNA, EPOR, HNF4A, POLR3GL, KLHL24, PDGFB, HMGCS2, COX8C, ING4, AGO4, TEX14, PIGZ, SRPX2, HBP1, PBXIP1, YPEL5, MORN4, EXD3, H2BC21, CDC25C, CTSO, FLACC1, LTB, FNDC11, RUNX2, CREBRF, CCNG2, FRAT1, PNPLA2, KLHDC9, IQGAP3, FAXDC2, BTG2, ALDH6A1, BACH2, LGR5, SGIP1, RASSF6, SCUBE2, MYPN, SLC24A1, ZSWIM4, FAM171B, TCP11L2, RGS20, MCF2L2, BEAN1, RTN2, GRAMD1C, PELI2, ZMAT1, C16orf96, NOTCH2NLC, SPACA9, APC2, ZNF596, ARID4A, H2BC11, ADAMTS2, RDH10, PCDH10, ADGRF5, SAMD13, SERPINA1, BTBD8, SLC5A10, CHRM4, RGS1, FSD2, AGBL1, TMEM8B, CDK19, HECA, TOM1L2, PIK3IP1, APLF, TF, CTSF, MMP12, FOXA2, ADAM28, ABTB1, SERPINI1, FAM228B, ZNF862, C8orf44-SGK3, MDGA1, PCDHGB2, STAG3, LMO2, VTN, CALCRL, CD68, PCSK4, MMP11, FILIP1L, ZC3H6, P2RX7, HYKK, CFAP43, BAIAP3, YPEL1, TMEM232, IRS2, PDE4B, ACBD7, CBX7, DDIT4L, BMF, NIPAL3, OPTN, IL12B, LRATD2, CTCFL, PLA2G4C, JUP, STPG3, DNAH6, MEDAG, NATD1, TRIM39-RPP21, FBXO32, SMTNL1, H2AC11, CLIP3, APOA2, HABP2, KRCC1, SCNN1D, H3C6, KLHL41, SYNE3, SELENOP, NR4A3, CCDC154, TNFSF18, TMEM35B, RAD9B, DEPP1, CAPN3, SMIM14, PROX1, SOX7, FAM227B, VIL1, ARRDC2, AAMDC, DLK1, TENT5C, UPK3BL1, CTF1, ZCWPW1, APOB, DENND2C, PLA2G6, NALCN, AGAP2, VNN2, TP53INP1, ERICH3, OTUD1, PAIP2B, A2M, TXLNB, RPS6KA5

Column: KAUP_A_2259216_SM9898.xlsx-Downregulated-Unnamed_0
Genes (131): WNT10B, CITED1, LYSMD2, PTHLH, KRT17, OLFM2, MUC16, PNMA5, PI3, ID1, POC1B-GALNT4, NKX6-3, LRRD1, MAOB, TBC1D30, MYBBP1A, TYRP1, MST1R, P2RX5, GREM2, SFMBT2, SYT2, LRFN1, CXCL6, WDR4, EPPK1, GNG4, SHISA9, KRT19, CCDC13, ROS1, SLC6A4, EEF2KMT, CAMK2B, RIMKLA, HR, NKPD1, IGFBP5, CD38, KLK6, MYL11, TMEM37, CTSZ, EDIL3, SPAG6, HTD2, MISP, ABCG2, CRIP1, PDSS1, VCX3A, TNFSF9, SRCAP, LEFTY1, NTF3, LOC102724159, ADGRA1, POLR1G, NEFM, ALPP, FGFBP1, HSPE1-MOB4, KLK10, GATA3, BST2, GPR22, S100A9, NOP2, IL7R, ADGRB1, KRT8, CBLN1, HES7, KRT6A, DRGX, LRRC4, DPYSL3, MYB, CT45A2, PRSS3, TRMT61A, EPHB1, TSPAN1, PCDHA1, SDF2L1, AK4, PDLIM1, ZNF835, TERT, KRT7, CRLF1, PTGIS, CENPS-CORT, SAA1, CLIC2, FPR1, SLC19A1, MCHR1, CHST6, SERPINB5, EPHB6, TMEM239, COL2A1, IL21R, EEF1A2, NPR3, TUBA3C, CLIC3, JAKMIP3, LCN2, BARX2, ANXA8L1, HMCN1, KRT5, MGAM, FREM2, MYO5B, GDA, RIPK4, WNK2, MFSD2A, EEF1AKMT4, TRIM29, TNFRSF8, DGKK, CFB, KRT16, CFAP298-TCP10L, VANGL1, CTRL, C1orf105

Column: KAUP_A_2259216_SM9898.xlsx-Downregulated-Unnamed_1
Genes (132): CAMK2B, JAKMIP3, CTSZ, GREM2, SYT2, ALPP, CFAP298-TCP10L, TNFRSF8, CRLF1, EEF2KMT, NKPD1, KLK10, KRT6A, PI3, CRIP1, MYL11, BARX2, ROS1, BORCS8-MEF2B, EEF1AKMT4, EEF1A2, NOP2, ADGRB1, IL21R, IL7R, CENPS-CORT, CTRL, ZNF835, SRCAP, SLC6A4, HTD2, CHST6, SDF2L1, SFMBT2, VANGL1, C1orf105, LYSMD2, MYBBP1A, PCDHA1, WDR4, NPR3, KRT7, TMEM37, SHISA9, NKX6-3, GPR22, MT-CYB, PTGIS, MFSD2A, CLIC3, MAOB, TSPAN1, KRT8, KRT5, ABCG2, FGFBP1, ID1, FREM2, ANXA8L1, DRGX, CBLN1, SAA1, P2RX5, MYB, NTF3, HES7, CD38, PNMA5, ADGRA1, MGAM, TUBA3C, TERT, KRT19, POC1B-GALNT4, TYRP1, AK4, TRMT61A, SERPINB5, CT45A2, DPYSL3, CCDC13, CXCL6, MST1R, EPPK1, PTHLH, TBC1D30, CLIC2, OLFM2, GDA, PDSS1, LCN2, POLR1G, TNFSF9, GNG4, CFB, WNK2, GATA3, PDLIM1, FPR1, VCX3A, HSPE1-MOB4, RIPK4, KLK6, KRT16, SPAG6, EPHB6, RIMKLA, EDIL3, LRFN1, MUC16, TRIM29, S100A9, BST2, COL2A1, IGFBP5, LEFTY1, KRT17, TMEM239, CITED1, NEFM, MCHR1, MYO5B, HMCN1, PRSS3, SLC19A1, MISP, EPHB1, LRRC4, WNT10B, DGKK, HR, LRRD1
